Paper: PMC12184169 (part 3 of 9)
Gene lists read by software from the paper's tables and supplementary files (Rummagene). Names were converted to human gene symbols, whatever the organism studied; row order is not kept.

Column: KCCY_A_2402191_SM0083.xlsx-OVCAR3-LowGene5
Genes (1814): AAAS, AADAC, ABCA1, ABCA5, ABCA7, ABCC1, ABCC5, ABCD1, ABCD3, ABHD4, ABHD6, ABL1, ABLIM3, ACADS, ACADVL, ACER3, ACIN1, ACLY, ACOT2, ACOT4, ACOX1, ACOX3, ACP6, ACSL5, ACSM3, ACSS1, ACTB, ACTN1, ACTN4, ACTR1A, ACTR2, ACVR1, ACVR1B, ACVR2A, ACVR2B, ADAMTS7, ADCY3, ADCY4, ADCY6, ADH5, ADM2, ADNP, ADPGK, ADRA2A, ADSL, AFAP1L2, AFMID, AGL, AGPAT2, AGR2, AGT, AGTPBP1, AGXT, AHCTF1, AHCY, AIFM1, AK3, AKAP1, AKAP5, AKAP7, AKAP8L, AKAP9, AKR1B10, AKR1C1, AKR1C2, AKR1C3, AKT1, AKT1S1, ALAD, ALDH1A1, ALDH1L1, ALDH2, ALDH5A1, ALDH6A1, ALDH9A1, ALDOA, ALDOC, ALG2, ALG8, ALS2, AMBRA1, AMD1, AMH, AMIGO1, AMIGO3, AMN, AMOTL2, AMPD2, AMPD3, ANAPC13, ANAPC2, ANAPC4, ANAPC7, ANG, ANK3, ANO9, AP1G1, AP1M2, AP2A1, AP2A2, AP2M1, AP2S1, AP3D1, APC2, APEX1, APH1B, APOC1, APOE, APP, APRT, AQP2, AQP3, AQP5, AQP7, ARC, AREG, ARF1, ARF4, ARFGEF2, ARHGAP4, ARHGDIA, ARHGEF2, ARHGEF40, ARID1A, ARID5B, ARIH2, ARNT, ARPC4, ARRB1, ARRB2, ASH1L, ASRGL1, ASS1, ATF2, ATF3, ATF4, ATF5, ATG13, ATG2A, ATG2B, ATG4A, ATG4B, ATM, ATN1, ATOH1, ATP1A1, ATP1B3, ATP2A1, ATP2A3, ATP2B4, ATP2C2, ATP6AP1, ATP6V0A2, ATP6V0D1, ATP6V1B1, ATP6V1G1, ATP7B, ATP8B3, ATP9A, ATP9B, ATXN1, ATXN7L3, AURKAIP1, AXIN1, B4GALT1, B4GALT3, B4GALT4, BAD, BAG1, BAG5, BAIAP3, BAX, BBC3, BBS1, BBS12, BBS4, BCAN, BCAP31, BCAR1, BCAS3, BCL10, BCL11B, BCL2L1, BCL2L11, BCL2L12, BCL3, BCL6, BCL9, BCOR, BCR, BDH2, BGN, BICD2, BIK, BIN1, BIN3, BIRC6, BLOC1S2, BLOC1S3, BLZF1, BMF, BMP1, BMP4, BMPR2, BPGM, BRCA1, BRD2, BTBD9, BTG2, BTN2A2, BTN3A2, BYSL, C1QBP, C1QTNF1, C1QTNF3, C1RL, C2CD3, C2CD4C, C4BPB, CA8, CABP4, CACNA1D, CACNA1H, CACNA2D2, CACNB3, CACNG4, CAD, CALCOCO2, CALR, CAMK1, CAMK1D, CAMK2B, CAMK2D, CAMSAP3, CAPN10, CAPRIN2, CARD8, CARD9, CARM1, CASP8, CASP9, CAT, CAV1, CBL, CBLC, CBR1, CC2D2A, CCDC78, CCL28, CCND1, CCNE1, CCNK, CCNO, CCS, CCT2, CCT7, CD151, CD24, CD44, CD55, CD58, CD63, CD74, CD81, CDC14A, CDC25A, CDC34, CDC37, CDC45, CDK1, CDK4, CDK5, CDK5R1, CDK9, CDKN1A, CDKN2B, CEACAM1, CEACAM5, CEBPA, CEBPG, CENPE, CENPV, CEP63, CEP76, CETN2, CFL2, CFTR, CGN, CHAC1, CHCHD4, CHFR, CHMP2A, CHMP4B, CHMP6, CHPF, CHPF2, CHST3, CKAP4, CLASP1, CLCF1, CLCN5, CLCN6, CLDN1, CLDN15, CLDN3, CLIC4, CLIP3, CLN3, CLSTN3, CLTA, CLTB, CLTC, CNN3, CNOT1, CNOT2, CNOT3, CNOT6, CNP, COG2, COL27A1, COMMD1, COPE, COQ4, CORO1A, CORO1B, CORO1C, COX10, COX11, COX6A1, COX7B, CPEB4, CPNE1, CPSF1, CPSF3, CPSF7, CPT1A, CREB1, CREB3, CREB3L1, CREBBP, CRIPT, CRIPTO, CRK, CRLS1, CRNKL1, CRTC1, CRTC2, CRYM, CS, CSGALNACT1, CSK, CSNK1G2, CSNK2A2, CSNK2B, CSPG4, CSTF2, CSTF3, CTBP2, CTCF, CTDNEP1, CTH, CTNNA1, CTNNBL1, CTNS, CTR9, CTSA, CTSH, CTSK, CTTN, CUEDC2, CUL4A, CUL4B, CXCL11, CYBA, CYC1, CYLD, CYP1B1, CYP24A1, CYP27A1, CYP27B1, CYP2B6, CYP2S1, CYP39A1, CYP4F3, DAB2IP, DAGLA, DAPK2, DAPK3, DBI, DCAKD, DCK, DCTN1, DCTN2, DDIT3, DDX1, DDX20, DDX5, DEAF1, DECR1, DERL2, DGAT1, DGAT2, DHCR24, DHCR7, DHODH, DHPS, DHRS2, DIABLO, DICER1, DIDO1, DIS3, DIXDC1, DKC1, DKK1, DLG1, DLG3, DMAP1, DMBT1, DMPK, DNA2, DNAAF19, DNAJB2, DNAJB6, DNAJC16, DNM1, DOCK1, DOCK5, DOCK7, DOLPP1, DPAGT1, DPCD, DPEP1, DPM2, DPP4, DPY19L3, DPY30, DPYD, DPYSL2, DST, DTD1, DUSP1, DUSP6, DUSP7, DUT, DVL3, DYNC1H1, DYNC1LI2, DYNC2H1, DYNLL1, DYRK1A, E2F1, E2F2, E2F3, E2F4, E2F6, E2F8, E4F1, ECD, ECE1, EDC3, EDN1, EEF2, EFHC1, EFNA1, EGFL7, EGR1, EGR2, EGR3, EHD1, EIF2B1, EIF2B4, EIF2B5, EIF3A, EIF3E, EIF3M, EIF4B, EIF4EBP1, EIF5A, ELF4, ELK1, EME2, EMP2, ENG, ENTPD2, ENTPD4, ENTPD5, EP300, EPAS1, EPB41L5, EPHA2, EPHB2, EPHB3, EPHX2, EPM2AIP1, EPOR, EPS15L1, EPS8, EPS8L2, ERBB2, ERBB3, ERCC1, ERCC2, ERCC3, ERCC6, EREG, ERLEC1, ERN1, ERRFI1, ESRRA, ETS1, EVL, EXO1, EXOSC1, EXOSC2, EXOSC3, EXOSC4, EXOSC5, EXOSC6, EXOSC7, EXOSC9, EXT1, EXTL2, F2R, F2RL1, FAAH2, FADD, FAF2, FARP2, FASN, FBL, FBP1, FBXW4, FBXW5, FECH, FER, FGF19, FGF9, FGFR2, FGFR3, FGFR4, FIP1L1, FITM2, FJX1, FKBP1A, FKBP7, FKBP8, FLCN, FLRT3, FLT3LG, FLVCR1, FMN1, FMNL2, FMR1, FOLR1, FOS, FOSB, FOSL1, FOXA1, FOXA2, FOXC1, FOXJ1, FOXO1, FOXO4, FOXP1, FRAS1, FRAT1, FRS2, FSCN1, FTO, FTSJ3, FURIN, FUS, FUT1, FUT4, FXN, FXYD3, FZD1, FZD2, FZD3, FZD4, FZD5, G6PC3, G6PD, GAA, GAB2, GABRP, GADD45A, GADD45B, GADD45G, GALK1, GALT, GATA2, GATA3, GATA6, GATAD2A, GBA2, GBF1, GBP2, GCC2, GCH1, GCNT2, GCNT3, GCSH, GDF11, GDF15, GGA1, GGPS1, GIPR, GJB1, GLB1, GLI1, GLI2, GLRX, GLUD1, GMPR2, GNA11, GNA12, GNAI1, GNAI2, GNAQ, GNAS, GNB1, GNB1L, GNB5, GNE, GNG12, GNG5, GNG7, GNL3, GNL3L, GNPDA2, GNPTAB, GOLGA2, GOLPH3, GOPC, GORASP1, GOSR2, GOT2, GPC2, GPC4, GPD1, GPD1L, GPR37, GPS1, GPS2, GPX1, GPX4, GRHL2, GRHL3, GRIN1, GRN, GSK3A, GSK3B, GSN, GSS, GSTK1, GSTO1, GSTP1, GTF2B, GTF2F2, GTF2H4, GTF2H5, GUK1, GYG1, GZF1, HADHA, HADHB, HBEGF, HCFC1, HCN2, HDAC1, HDAC2, HDAC4, HDAC5, HDAC7, HEBP2, HES1, HGS, HIF1A, HIF1AN, HMBOX1, HMBS, HMGA1, HMGA2, HMGB2, HMGCR, HMGCS1, HMGCS2, HMGN5, HNF1A, HNF1B, HNF4A, HNMT, HNRNPA1, HNRNPD, HNRNPK, HNRNPU, HOXA3, HOXB4, HOXB8, HPCA, HPGD, HPN, HPSE, HRH1, HS3ST1, HSD11B2, HSD17B10, HSD17B12, HSD17B4, HSD17B7, HSF1, HSPA1B, HSPA2, HSPA5, HSPA8, HSPB1, HSPG2, HTR1D, HTT, HYAL2, HYKK, IBA57, ICAM1, ICAM3, ID1, ID2, IDH1, IDH2, IDH3A, IDH3B, IDH3G, IER3IP1, IFNAR2, IFRD1, IFT140, IFT172, IFT38, IFT54, IFT74, IGF1R, IGSF9, IHH, IKBKE, IKZF3, IL17RC, IL27RA, IL4R, IL6ST, ING4, INPP1, INPP5J, INPP5K, INPPL1, INSR, IP6K2, IPO4, IQGAP2, IRAK1, IRAK2, IRF1, IRF2, IRF3, IRF7, IRS1, IRS2, IRX2, IRX5, ISL1, ISL2, ITGA1, ITGA2, ITGAV, ITGB1BP1, ITGB4, ITPKB, ITPR2, ITSN1, JAG1, JAK1, JAK2, JMJD1C, JMJD6, JMY, JUN, JUNB, JUND, JUP, KANK1, KAT2A, KAT5, KATNB1, KCNE3, KCNH2, KCNJ14, KCNQ1, KCTD15, KDM4A, KDM5B, KDM6B, KHDRBS1, KIAA0753, KIDINS220, KIF16B, KIF1B, KIF3B, KIF3C, KIF9, KLC4, KLF10, KLF15, KLF2, KLF4, KLF6, KLHDC3, KLHL20, KPNA1, KPNB1, KRAS, KRT17, KRT8, KSR1, KYNU, L3MBTL3, LAMB2, LAMC1, LAMTOR1, LAT, LDB1, LDLR, LDLRAP1, LFNG, LGALS3, LGALS9, LGMN, LHPP, LIF, LIG1, LIG4, LIME1, LMO4, LPCAT1, LPCAT3, LPIN1, LRP1, LRP5, LSM1, LSM10, LTB4R, LTBR, LUC7L, LZTFL1, MAD1L1, MAFF, MAGED1, MAGI2, MAGOH, MAN1A1, MAN1A2, MAN1B1, MAOA, MAP1LC3A, MAP2K2, MAP2K3, MAP2K6, MAP2K7, MAP3K11, MAP3K4, MAP3K8, MAPDA, MAPK3, MAPK8, MAPKAPK2, MARCKS, MARS2, MARVELD3, MAT2A, MAVS, MAX, MCCC2, MCL1, MCM8, MCOLN1, MDFI, MDK, MDM2, MEAF6, MECOM, MECP2, MED12, MED17, MED24, MED26, MED28, MED4, MEF2A, MEN1, METAP2, MEX3D, MFSD2A, MGAT4B, MGLL, MGMT, MGRN1, MGST2, MICAL1, MIDN, MIS12, MIS18A, MITD1, MKKS, MKS1, MLH3, MLLT11, MLX, MLYCD, MMAA, MMP14, MMP15, MMP24, MNS1, MOGS, MORF4L2, MPG, MPP3, MRAP2, MRC2, MRPL12, MRPL40, MRPL44, MRPS2, MRPS9, MRS2, MSL3, MSN, MSX2, MTA1, MTBP, MTF2, MTHFD1, MTHFD2L, MTHFS, MTIF3, MTM1, MTMR2, MTOR, MTR, MTRR, MUC2, MYADM, MYB, MYBBP1A, MYC, MYD88, MYH10, MYH9, MYL5, MYLK, MYO1C, NAA20, NACA, NAGK, NANOS1, NAPA, NCBP1, NCBP2, NCK2, NCKAP5L, NCOA6, NCOR1, NCSTN, NDEL1, NDRG4, NDST1, NDUFA12, NDUFA2, NDUFA9, NDUFAF2, NDUFB11, NDUFV2, NDUFV3, NEB, NEDD4, NEDD4L, NF1, NFE2L2, NFIA, NFIB, NFKB1, NFKB2, NFKBIA, NFKBIB, NFKBID, NHEJ1, NHERF1, NIPA2, NIPBL, NISCH, NLE1, NLGN2, NME1, NME3, NME4, NME6, NME7, NMT1, NOC2L, NOLC1, NONO, NOP10, NOP56, NOSIP, NOTCH1, NOX1, NPAS2, NPC1, NPFFR1, NPHP1, NPLOC4, NPM1, NPR2, NPRL3, NPY1R, NQO1, NR0B2, NR4A1, NR4A2, NR5A2, NRARP, NRAS, NSDHL, NSMCE1, NTHL1, NTN4, NTSR1, NUDT13, NUDT16, NUDT18, NUDT5, NUDT7, NUDT9, NUP153, NUP35, NUPR1, NUSAP1, NUTF2, OAT, OBSCN, OCRL, ODAD1, OGT, OMA1, ONECUT2, OPLAH, ORC2, ORC4, ORC6, ORMDL1, ORMDL2, OS9, OSR1, OTUD7B, OVOL2, P2RX4, P4HB, PABPC1, PABPC1L, PABPN1, PACS2, PACSIN2, PAF1, PAK1, PALB2, PALM, PALM3, PANX1, PAPSS1, PARD3, PARK7, PARL, PATL1, PAWR, PAX8, PAXIP1, PBLD, PBX1, PCBP2, PCGF1, PCID2, PCK2, PCSK4, PCSK5, PDCD10, PDE3B, PDE4A, PDE4D, PDE7A, PDE8A, PDF, PDGFB, PDHB, PDHX, PDK4, PDP2, PDPK1, PDPR, PDX1, PDXP, PDZD7, PEMT, PEX13, PEX16, PFKFB2, PFKM, PGLS, PGM3, PHB2, PHGDH, PHKA2, PHKG2, PIAS4, PIBF1, PICALM, PICK1, PIGC, PIGG, PIGM, PIGP, PIH1D1, PIK3AP1, PIK3R2, PIK3R4, PIN4, PINK1, PINX1, PIP5K1A, PIP5K1C, PITPNA, PKD2, PKMYT1, PKN2, PKP2, PLA2G4F, PLA2G6, PLA2R1, PLCB1, PLCB3, PLCD3, PLCG1, PLCL2, PLD1, PLD6, PLEKHG4, PLIN1, PLK2, PLLP, PLXNA1, PLXNA3, PLXND1, PMAIP1, PML, PMM2, PNKD, PNPLA2, PNPO, PNPT1, POFUT1, POLA1, POLD3, POLDIP2, POLE, POLE2, POLQ, POLR1A, POLR1B, POLR1C, POLR1E, POLR1G, POLR2C, POLR2E, POLR2F, POLR2J, POLR3A, POLR3C, POLR3E, POM121, PON3, POP5, POR, PORCN, POU2F2, POU3F1, PPARD, PPCS, PPHLN1, PPIP5K2, PPM1G, PPM1L, PPP1CA, PPP1R12A, PPP1R13B, PPP1R14B, PPP1R15A, PPP2CA, PPP2R1A, PPP2R1B, PPP2R3A, PPP2R5B, PPP3R1, PQBP1, PRDM4, PRDM8, PRDX5, PREB, PRIM2, PRKAA1, PRKAB2, PRKACA, PRKACB, PRKAG1, PRKAR1A, PRKAR1B, PRKCD, PRKCZ, PRKD2, PRKX, PRMT1, PRMT5, PRMT6, PRMT7, PRNP, PROM1, PROS1, PROX1, PRPF19, PRPF39, PRPS1, PSEN1, PSEN2, PSENEN, PSIP1, PSMB1, PSMC4, PSMC5, PSMD3, PSMD4, PSMD9, PSMF1, PTCH1, PTGS2, PTK2B, PTK7, PTPN1, PTPN11, PTPN2, PTPN6, PTPRF, PTS, PUM1, PURA, PVR, PYCARD, PYGO2, QRSL1, RAB17, RAB1A, RAB35, RAB5A, RAB6A, RAB7B, RAC1, RAD50, RAD51C, RAD52, RAD9A, RAF1, RANBP2, RANBP3, RAP1A, RAPGEF1, RAPGEF3, RAPH1, RARA, RARG, RASA3, RASD2, RASGRF1, RASGRF2, RASL10B, RB1CC1, RBBP5, RBCK1, RBM22, RBM8A, RBMX, RBP4, RC3H1, RC3H2, RCAN1, RCC2, RDH10, RDH11, RDX, REC8, RELA, RERE, REV3L, RFC3, RFC5, RFFL, RFX3, RFX5, RGS10, RGS2, RHOB, RHOC, RHOD, RHOV, RIC8A, RICTOR, RIPK1, RIPK2, RIPK3, RNASEH2A, RND1, RNF115, RNF126, RNF144B, RNF169, RNF207, RNF208, RNF40, RNF41, ROCK2, RPA2, RPGRIP1L, RPIA, RPL12, RPL13A, RPL14, RPL15, RPL19, RPL22, RPL23A, RPL29, RPL3, RPL36, RPL38, RPL7, RPS15, RPS19, RPS21, RPS24, RPS27A, RPS27L, RPS3, RPS6, RPS6KB1, RPS8, RPSA, RPTOR, RPUSD1, RRAGB, RRAS, RREB1, RRM2B, RSL1D1, RSU1, RTN4, RTN4RL2, RUFY3, RUVBL1, RWDD3, S100A10, S100A13, S100P, SAP18, SARDH, SATB1, SAV1, SCFD1, SCO1, SCP2, SCYL2, SDC3, SDC4, SDF2, SDF2L1, SEC11C, SEC13, SEC22B, SEC24D, SEC61A1, SEC61B, SEMA3C, SEMA3F, SEMA4C, SEMA4G, SEPHS2, SERP1, SERPINE2, SERPINH1, SESN2, SETD1A, SETDB1, SETMAR, SETX, SF3B3, SF3B4, SGK1, SGMS1, SHARPIN, SHB, SHC1, SHH, SIGIRR, SIGLEC15, SIN3A, SIRT2, SIRT6, SIRT7, SKI, SKIL, SLC14A1, SLC16A1, SLC19A2, SLC1A1, SLC1A5, SLC20A1, SLC22A3, SLC22A5, SLC25A1, SLC25A12, SLC25A14, SLC25A20, SLC25A22, SLC25A33, SLC25A4, SLC26A1, SLC26A2, SLC27A1, SLC2A12, SLC30A7, SLC31A1, SLC35A1, SLC35B2, SLC35D1, SLC35D2, SLC38A2, SLC38A5, SLC38A7, SLC39A10, SLC39A3, SLC39A4, SLC39A5, SLC41A2, SLC43A1, SLC44A5, SLC46A1, SLC5A6, SLC6A9, SLC7A11, SLC7A2, SLC7A5, SLC7A7, SLC8A2, SLC9A1, SLC9A6, SLITRK6, SLU7, SMAD1, SMAD3, SMAD6, SMAD7, SMAGP, SMARCA4, SMARCAD1, SMARCC1, SMARCD1, SMC3, SMC5, SMC6, SMOX, SMPD2, SMUG1, SMURF2, SNAI1, SNAP23, SNAP29, SNAPC4, SNAPIN, SNCG, SNF8, SNRPD1, SNRPD2, SNX27, SNX33, SOAT1, SOCS3, SOCS6, SOD2, SORBS3, SOS1, SOS2, SOX4, SOX9, SP1, SP5, SPA17, SPAG5, SPAST, SPDEF, SPIRE1, SPN, SPOP, SPPL2B, SPPL3, SPR, SPRED2, SPRY2, SPTAN1, SPTBN2, SPTY2D1, SQSTM1, SRA1, SRC, SRD5A1, SREBF2, SRF, SRGAP2, SRPRB, SRSF1, SRSF6, SS18L1, ST3GAL1, ST3GAL2, ST3GAL5, ST6GALNAC1, ST6GALNAC4, ST6GALNAC6, STAM, STAT2, STAT3, STAT5B, STAT6, STIM2, STK11, STK4, STMN3, STRA6, STRAP, STT3A, STX16, STX18, STX19, STX1A, STX3, STX4, STX5, STX6, STX7, STX8, STXBP1, STXBP4, STXBP6, SULF2, SULT1A1, SUMF1, SUMO1, SUPT5H, SUPT6H, SUPT7L, SUPV3L1, SURF1, SURF4, SWAP70, SYCP2, SYF2, SYMPK, SYNCRIP, SYNE1, SYNJ1, SYNJ2, SYNJ2BP, SYT7, SYTL2, SYVN1, SZT2, TAB3, TAF1D, TAF7, TALDO1, TANK, TAOK2, TAPBP, TARBP2, TAX1BP1, TBC1D16, TBC1D20, TBCC, TBCE, TBX6, TCF7, TDG, TEAD3, TERF1, TERF2, TET3, TFAP2A, TFAP4, TFDP2, TFIP11, TGFB1, TGIF1, TGM2, TGS1, THBS1, THBS3, THEM4, THOC1, THOC5, THRA, THRB, THTPA, TICAM1, TIMM10, TIMM50, TIMP2, TIRAP, TK2, TLE1, TLN1, TLR4, TM7SF2, TMC8, TMEM170A, TMEM39A, TMEM67, TMEM97, TNFAIP1, TNFRSF11A, TNFRSF1A, TNFRSF21, TNFSF15, TNIP2, TNKS2, TNNC1, TNNI1, TNRC6C, TOM1L2, TOMM40, TOP1MT, TOP2A, TOP3A, TOPORS, TOR2A, TOX3, TP53INP1, TP53RK, TPCN2, TPM1, TPM2, TPM3, TPP1, TPPP, TPPP3, TPRKB, TPT1, TRA2B, TRAF3, TRAF3IP2, TRAF6, TRAK1, TRAPPC5, TRIAP1, TRIB1, TRIB3, TRIM13, TRIM21, TRIM24, TRIM25, TRIM37, TRIM5, TRIM8, TRIP12, TRMT112, TRMT5, TRMT61A, TRNP1, TRPM4, TRPS1, TRPV1, TSC1, TSEN2, TSHZ1, TST, TTLL5, TUBA4A, TUBB3, TUBGCP2, TUBGCP6, TUSC2, TUT1, TXK, TXN, TXNDC5, TXNRD2, TYMP, TYRO3, U2AF2, UBA52, UBAP2L, UBASH3B, UBB, UBC, UBE2D1, UBE2E1, UBE2J1, UBE2M, UBE2N, UBE2Q1, UBP1, UBQLN2, UBR2, UBTF, UBXN1, UBXN2B, UCK2, UCKL1, UCP2, UGDH, UGT1A8, ULBP3, UNC13B, UPF3A, UPRT, UQCRB, UROD, UROS, USH1C, USP7, VCPIP1, VEGFB, VGF, VHL, VIL1, VMP1, VNN1, VPS11, VPS13A, VPS13D, VPS33A, VPS37B, VPS37C, VPS52, VPS53, VTI1B, WASF1, WASF2, WASL, WDR35, WDR43, WDR59, WDR72, WDR77, WDR81, WDTC1, WFS1, WNK1, WNK4, WNT10A, WNT11, WNT2B, WNT4, WRAP53, WRN, WWC2, WWOX, XAB2, XBP1, XPA, XPNPEP1, YES1, YIPF5, YOD1, YRDC, ZBTB1, ZC3H12A, ZC3H14, ZC3HAV1, ZDHHC3, ZDHHC8, ZFHX3, ZFP36, ZFP36L2, ZFPM1, ZFYVE16, ZFYVE27, ZGPAT, ZMIZ1, ZNF16, ZNF189, ZNF207, ZNF335, ZNF358, ZNF385A, ZNF451, ZNF580, ZNF703, ZNF76, ZNF830, ZP3, ZRANB3, ZYX

Column: KCCY_A_2402191_SM0083.xlsx-OVCAR3-HighGene1
Genes (817): ABCB6, ABCB9, ABHD12, ABHD5, ACACA, ACAT1, ACSL3, ACSS2, ACTR1B, ACTR3, ADAM8, ADCY3, ADCY6, ADD1, ADK, ADM, ADORA2B, AFG3L2, AGRN, AHCYL1, AHI1, AKAP9, AKR7A2, AKT2, ALCAM, ALDH1A3, ALDH3B1, ALDOA, ALG10B, AMOT, ANGPTL4, ANP32B, ANXA2, ANXA7, AP1B1, AP2A1, AP3M2, APAF1, APH1A, APOBEC3C, APP, APPL1, ARAF, ARAP1, ARF6, ARID4B, ARL13B, ARL3, ARL4A, ARL4C, ARL6IP1, ARL6IP5, ARPC1A, ARPC2, ARRDC3, ASPH, ASPM, ATAD1, ATAD2, ATG3, ATG5, ATG9A, ATP13A2, ATP2B1, ATP2C1, ATP6AP2, ATP6V1B2, ATP6V1H, ATP7A, ATP8B1, ATR, AURKA, AURKB, AXIN2, AXL, AZIN1, B2M, B3GNT2, BACE2, BARD1, BBS2, BCKDK, BCL2L2, BIRC2, BIRC3, BIRC5, BLM, BLVRA, BMP2, BNIP3L, BRAF, BRCA1, BTC, BUB1, BUB3, C1GALT1, CA2, CAB39, CAB39L, CAD, CALM1, CALM3, CAMK2D, CAPN1, CAPZA2, CASK, CASP3, CASP7, CASP8, CAT, CAV1, CAV2, CBFB, CCDC47, CCNA2, CCNB1, CCNB2, CCNC, CD164, CD2AP, CD46, CD83, CD9, CDC20, CDC25C, CDC27, CDC42, CDC50A, CDC7, CDK1, CDK2, CDK8, CDKN1B, CDKN2A, CDKN2C, CDS1, CDT1, CENPA, CEP250, CEP43, CFL2, CHCHD3, CHEK1, CHEK2, CHMP2B, CHST11, CHTF18, CIB2, CITED2, CLASP2, CLK3, CLP1, CLU, CNDP2, CNNM4, CNOT7, CNOT8, COG4, COL13A1, COL18A1, COQ6, CPT2, CRAT, CREM, CROT, CSPG5, CTBS, CTNNB1, CTSB, CTSD, CUL2, CUL3, CUL7, CXCL16, CYCS, CYP51A1, CYTH3, DARS2, DCLRE1C, DCP2, DDB2, DDIT4, DDR1, DDX23, DDX54, DENND5A, DERA, DERL1, DGKE, DHFR, DHRS9, DHX58, DIAPH1, DLAT, DLD, DLG1, DNAJA4, DNM2, DNMT1, DNMT3B, DPM1, DPY19L1, DSG2, DTNBP1, DTX2, DUT, DVL1, DYNLL2, E2F1, ECM1, ECT2, EED, EGFR, EGLN1, EGLN3, EIF2AK2, EIF2S1, EIF3B, EIF4A2, EIF4A3, EIF4H, ELOVL1, EMP2, ENO1, ENPP4, EPS15, ERCC2, ESAM, ESPL1, ESYT2, ETFA, EXOC5, EXOC8, EXOSC8, EZH2, F11R, FAF1, FANCA, FANCD2, FAS, FASTKD2, FBXO5, FBXW7, FEZ2, FIG4, FKBP4, FLOT2, FMR1, FNTA, FOXM1, FOXO3, FUT7, FYN, FZD6, FZD7, FZR1, GAB1, GAD1, GALNT11, GALNT12, GART, GCHFR, GCLM, GDI1, GET4, GIGYF2, GJB2, GMPPB, GMPS, GNA15, GNAI3, GNB1, GNB2, GOT1, GPC1, GPCPD1, GRB2, GRK6, GSN, GSPT1, GSTO2, GTF2H3, GTSE1, GUSB, HADH, HAUS2, HBS1L, HCAR2, HDAC3, HDAC4, HELLS, HEXB, HFE, HHAT, HK1, HK2, HLA-A, HLA-B, HMGB1, HMGB2, HMGCL, HMMR, HMOX1, HOXA5, HOXA9, HPRT1, HPS4, HSD3B7, HSP90AA1, HSP90AB1, HSP90B1, HSPA8, HSPD1, HSPH1, IBTK, IDE, IDS, IFI6, IFIT1, IFNGR1, IFT122, IKBKB, IL15, IL18, IL1RN, IMMP2L, IMPA2, IMPDH1, ING2, ING3, INPP5B, INPP5D, INSIG1, INSIG2, INTS1, INTU, IPMK, IPO5, IRAK1, IRAK4, IRF5, IRF7, IRF9, ITGAV, ITGB1, ITGB1BP1, ITGB3BP, ITGB5, ITPKA, JAK2, JAK3, KAT2B, KCNAB2, KCNQ1, KCTD11, KDM1A, KDM3A, KDM6A, KIF14, KIF20B, KIF23, KIF2C, KITLG, KLK6, KMT2C, KPNB1, LAMB3, LBR, LDHA, LEMD3, LEPR, LGALS1, LIG1, LIG3, LIMK1, LIMK2, LMAN1, LMNA, LMNB1, LPIN2, LPIN3, LRP11, LRP8, LRTOMT, LSM4, LSM6, LYN, MAD2L1, MAD2L2, MAGT1, MALT1, MAN2C1, MAP2K1, MAP2K5, MAP3K1, MAP4K2, MAPK1, MAPK11, MAPK14, MAPK7, MAPK9, MBTPS2, MCM2, MCM7, MCM8, MED16, MELK, MEST, METTL14, METTL15, MFN2, MGAT4A, MGST1, MMP7, MMS19, MORC3, MOV10, MPI, MRPL13, MSH2, MSL1, MSRA, MTAP, MYBL2, MYH14, MZT1, NAA16, NAGS, NBN, NCK1, NCKAP1, NCOA2, NDC80, NDEL1, NDFIP1, NDNF, NDUFV1, NEDD1, NEDD4, NEK6, NFATC4, NHP2, NMU, NOD1, NOL11, NOL3, NOL9, NOTCH2, NPHP3, NPTN, NR1H2, NR1H3, NR3C2, NRG4, NRP1, NTF4, NUCKS1, NUDT1, NUDT12, NUDT21, NUP107, NUP153, NUP54, NUP85, NUP93, NXPH4, OAS1, OGDH, OPA3, OPTN, ORC1, ORC5, OSGEPL1, OXR1, OXSM, P2RY2, PACSIN3, PADI1, PAK4, PALS1, PANK2, PAQR3, PARP1, PARP2, PAWR, PAXIP1, PBX3, PCCB, PCNA, PCSK6, PDE9A, PDGFC, PDIA3, PDIA4, PDIA6, PDK1, PDS5B, PDXK, PELI1, PER1, PEX5, PEX7, PFKFB4, PFN2, PGAM1, PGK1, PGM1, PHLDA1, PHYH, PIAS1, PIF1, PIGA, PIGB, PIGT, PIK3R1, PITX2, PLA2G4A, PLAU, PLEKHA1, PLIN2, PLK1, PLK4, PLOD3, PLSCR1, PLTP, PNP, PODXL, POLA2, POLB, POLH, POLQ, POLR2B, POLR2D, POLR3K, POP1, POT1, PPARG, PPM1A, PPM1B, PPP1CB, PPP1R13L, PPP1R3D, PPP2CB, PPP2R2A, PPP2R5A, PPP3CA, PPP5C, PPT1, PPWD1, PRC1, PRCP, PRDX1, PRDX3, PRDX4, PRKAG2, PRKCA, PRKDC, PRMT2, PRPS1, PRPS2, PRR5L, PSMC1, PSMC2, PSMC6, PSMD1, PSMD11, PSPH, PTEN, PTGES3, PTGFRN, PTGR2, PTGS1, PTK2, PTK6, PTPRE, PUM2, PYGL, QSOX1, RAB11A, RAB11FIP5, RAB1A, RAB20, RAB21, RAB27A, RAB5C, RABGEF1, RAC1, RACGAP1, RAD51, RAD51B, RAD54B, RAE1, RALA, RALB, RAP1A, RAPGEF6, RARG, RARRES2, RBBP7, RBPJ, RBX1, RCAN3, RDX, REEP4, RHEB, RHOA, RHOT1, RIGI, RNASEH2B, RNF20, RNPEP, RNPS1, ROCK1, RPA1, RPA3, RPL21, RPN2, RPS5, RRAGC, RRM1, RRM2, RRP7A, RSRC1, RTF1, RUNX2, RXRA, SAP30, SAT1, SCAP, SCARB1, SDCBP, SDHA, SEC24B, SEC61G, SEL1L, SEMA3A, SEMA4B, SERPINE1, SFXN1, SGCB, SGK2, SH3GLB1, SHMT1, SHMT2, SIRT1, SIRT5, SIX4, SKIC8, SKP1, SLBP, SLC11A2, SLC12A4, SLC16A3, SLC16A7, SLC20A2, SLC25A15, SLC25A17, SLC25A36, SLC28A1, SLC2A1, SLC30A6, SLC35A3, SLC35B3, SLC39A1, SLC39A6, SLC4A11, SLC6A20, SLC6A8, SMAD1, SMAD2, SMAD3, SMAD4, SMAD5, SMARCD3, SMC4, SMPD1, SMPD3, SMS, SMURF1, SMYD2, SNAPC1, SNIP1, SNX16, SNX2, SOD1, SORD, SOSTDC1, SP6, SPAG16, SPAG9, SPINT1, SPNS2, SPOPL, SPPL2A, SPRY1, SPTBN1, SREBF1, SRI, SRP9, SRSF9, SSX2IP, ST3GAL3, ST3GAL6, STARD13, STAT1, STK17B, STK25, STRADB, STUB1, STX1A, SUMF2, SUN2, SUV39H1, SUZ12, SVIP, SYT12, TAB1, TAB2, TAF11, TAF1A, TAF1B, TAF5, TARDBP, TARS2, TBL1XR1, TCF21, TCN2, TCP1, TEAD1, TESK2, TFRC, TGFBI, TGFBR1, TGFBR3, TH, THOC3, TK1, TLR4, TMBIM1, TMBIM6, TMED10, TNFSF10, TNNT1, TOB1, TOMM40L, TONSL, TOX2, TPI1, TPR, TRIM16, TRIM37, TRIP13, TRIP6, TRMT1L, TRMT61B, TSKU, TSPAN17, TSPAN32, TTC19, TUBA1C, TUBGCP3, TYK2, TYMS, UBA3, UBE2B, UBE2C, UBE2D2, UBE2E2, UBE2L6, UBE2V1, UBQLN1, UBR1, UCHL5, UHRF2, ULK1, UNC119, UPP1, USP13, USP15, USP28, USP39, USP5, UTP18, VAMP2, VANGL2, VAPA, VAPB, VAT1, VCP, VDAC1, VDAC3, VEGFA, VKORC1L1, VLDLR, VPS33B, VPS35, VPS41, VPS4A, VPS4B, VRK1, VRK3, VTI1A, WASF2, WDFY1, WDR55, WIPI2, XIAP, XPO1, XRCC5, XRN1, XYLT2, YEATS2, YWHAH, YWHAQ, YWHAZ, ZFP36L1, ZNF473

Column: KCCY_A_2402191_SM0083.xlsx-OVCAR3-HighGene2
Genes (1158): ABCA7, ABCB10, ABCB6, ABCB9, ABCG1, ABCG2, ABHD5, ACACA, ACAD9, ACAT1, ACO1, ACOT7, ACSL1, ACSL3, ACSS2, ACTR3, ACTR3B, ADAM10, ADAM19, ADAM8, ADAM9, ADAR, ADCY3, ADCY6, ADI1, ADM, ADORA2B, ADRA2B, AGPAT5, AGRN, AGT, AHCYL1, AHI1, AIDA, AIMP2, AK2, AKAP12, AKAP9, AKR7A2, AKT1, AKT2, ALDH1A3, ALDH4A1, ALDH7A1, ALDOA, ALG10B, ALG5, AMDHD2, AMFR, AMIGO2, AMOT, AMPD3, ANAPC11, ANKLE2, ANXA1, ANXA2, ANXA3, ANXA7, AP1B1, AP1M1, AP1S2, AP3S1, APC, APH1A, APLP1, APOBEC3C, APOBEC3F, APOBEC3G, APP, ARAF, ARAP1, ARF6, ARFGEF1, ARID4B, ARL13B, ARL3, ARL6IP1, ARPC1A, ARPC2, ARPC5, ARRB2, ARSA, ASH2L, ASPH, ASPM, ATAD1, ATF1, ATF2, ATF6, ATG4D, ATG5, ATM, ATP11B, ATP13A2, ATP1B1, ATP2A2, ATP2B1, ATP6AP2, ATP6V1B2, ATP6V1H, ATP7A, ATP8B1, ATP9B, ATR, AURKA, AURKB, AXIN2, AXL, B2M, B4GALT1, BACE2, BAHD1, BAIAP2L1, BARD1, BARX2, BATF, BBS2, BCKDK, BCL6, BECN1, BIRC2, BIRC3, BLM, BLVRA, BMP2, BMP4, BMPR2, BNIP3L, BOK, BRAF, BRCA1, BRCA2, BTC, BUB1, BUB1B, BUB3, C1GALT1, C1GALT1C1, CA2, CA9, CAB39, CAB39L, CAD, CALM1, CALM2, CALM3, CALR, CALU, CAMK2D, CAMK2G, CAPN1, CAPN2, CAPZA1, CAPZA2, CASP3, CASP7, CASP8, CAV1, CBFB, CCDC47, CCM2, CCNA2, CCNB1, CCND3, CCNE1, CCNT1, CCT4, CCT6A, CD14, CD276, CD46, CD83, CD9, CDC20, CDC23, CDC25C, CDC42, CDC50A, CDC6, CDC7, CDCA5, CDH1, CDK1, CDK13, CDK16, CDK2, CDK4, CDK5R1, CDK6, CDK8, CDKN1A, CDKN1B, CDKN2A, CDKN2C, CDON, CDS1, CDT1, CEBPB, CENPA, CENPH, CENPM, CENPN, CEP250, CEP350, CFH, CFL2, CFLAR, CHAF1A, CHAF1B, CHCHD3, CHEK1, CHEK2, CHID1, CHMP1A, CHMP4B, CHMP5, CHST11, CHST12, CHST14, CHUK, CIB1, CITED2, CLASP2, CLP1, CLPB, CLU, CMPK2, CNDP2, CNNM4, CNOT8, COG3, COG4, COG6, COL13A1, COL16A1, COL18A1, COPS7A, COQ2, COX18, COXFA4, CPAP, CPEB3, CPSF2, CPSF4, CPT2, CRAT, CREB1, CRKL, CROT, CRY1, CRYL1, CSNK1A1, CTBS, CTNNB1, CTNND1, CTSD, CTSE, CTSS, CTTN, CUL1, CUL3, CUL4A, CUL7, CXCL16, CYCS, CYFIP1, CYP2R1, DAG1, DARS2, DAZAP1, DBF4B, DBNL, DCK, DCLRE1C, DCP2, DCPS, DDB2, DDIT4, DDR1, DDX11, DDX60, DEFB1, DENR, DERL1, DGKD, DHDDS, DHFR, DHRS9, DHX58, DHX9, DIAPH1, DICER1, DLAT, DLD, DLST, DNM1, DNM2, DNM3, DNMT1, DNMT3B, DPCD, DPY19L4, DSC2, DSG2, DSTN, DTNBP1, DTX2, DUSP3, DUT, DVL1, DVL2, DYNLL2, E2F1, ECE1, ECM1, ECT2, EDEM1, EEA1, EED, EFNA1, EGFR, EGLN1, EGLN3, EIF1AX, EIF2AK2, EIF2AK3, EIF2S1, EIF3B, EIF4A2, EIF4A3, EIF4E, EIF4H, ELF1, ELOVL1, EMD, ENO1, ENO2, ENO3, ENOPH1, EPB41L4B, EPHA1, EPS15, ERCC2, ERI1, ERLIN2, ERRFI1, ESAM, EXOC2, EXOC3, EXOC6, EXOC8, EXOSC8, EZH2, F11R, FADD, FAF1, FAH, FAM162A, FANCD2, FANCG, FARSB, FAS, FBXO45, FBXO5, FBXO8, FBXW11, FCF1, FDFT1, FER, FH, FIG4, FIS1, FKBP10, FKBP4, FLOT2, FMN1, FN3KRP, FNTA, FOXO3, FSTL3, FUCA1, FUT3, FYN, FZD5, FZD6, FZD7, FZR1, G6PD, GALNT11, GANAB, GAPDH, GART, GCLC, GCLM, GET4, GFM2, GIGYF2, GINS1, GJB6, GLI2, GMPPB, GMPS, GNA13, GNA15, GNAI3, GNB1, GNB2, GNG12, GNG7, GOT1, GPC1, GPCPD1, GPI, GRB2, GRK6, GSN, GSTO2, GTF2H3, GTF3A, GTSE1, GYS1, HAUS2, HBP1, HCAR2, HDAC3, HDAC4, HDAC6, HEXA, HEXB, HFE, HIF1A, HIF1AN, HIPK1, HK1, HK2, HLA-A, HLA-B, HMGB1, HMGB2, HMMR, HMOX1, HNRNPA2B1, HNRNPL, HOOK1, HOOK2, HOXA1, HOXA11, HOXA5, HPRT1, HPS4, HSF4, HSP90AA1, HSP90AB1, HSP90B1, HSPA8, HSPD1, HSPH1, HTT, IARS2, IBTK, IFI6, IFIH1, IFRD1, IKBKB, IKBKG, IL15, IL1RN, IL20RA, IL6ST, ILDR1, ILK, IMMP2L, IMPA1, IMPA2, IMPDH1, IMPDH2, ING2, INPP5B, INPP5D, INPP5E, INPP5F, INSIG1, INSIG2, INTS1, INTS10, IPMK, IQCB1, IQGAP1, IRAK1, IRAK4, IRF6, IRF9, ITGB1, ITGB5, ITPKA, ITPR3, JAG2, JAK2, JAK3, KAT2B, KAT7, KCNAB2, KCNMB4, KCNQ1, KCTD11, KDM1A, KDM5B, KDM6A, KIF11, KIF14, KIF1B, KIF23, KIF2C, KITLG, KLHL3, KLRC2, KPNA5, KRAS, KRT19, LAMB3, LAMC2, LAMP1, LDHA, LEMD2, LEO1, LEPR, LGALS1, LIG1, LIG3, LIMK1, LIMK2, LIPG, LLGL1, LMBRD1, LMNA, LMNB1, LPIN2, LPIN3, LRP8, LRRC66, LRTOMT, LSM11, LSM3, LSM4, LYN, MAD2L1, MALT1, MAMSTR, MAN1B1, MAN2A2, MAP2K1, MAP2K4, MAP2K5, MAP3K4, MAP3K6, MAP3K7, MAPDA, MAPK1, MAPK11, MAPK12, MAPK13, MAPK14, MAPK3, MAPK7, MAPK9, MBD1, MBD4, MCM2, MCM3, MCM7, MDM2, MDM4, MED1, MED16, MET, METAP1, METTL2B, METTL3, MFN2, MGAT3, MGST1, MIB1, MICA, MICALL1, MINK1, MKNK1, MKNK2, MMP7, MON2, MORF4L1, MOV10, MRPL39, MSH2, MSH6, MT2A, MTAP, MTHFD1L, MTMR6, MUC1, MX2, MYBL2, MYH14, MYH9, MYO5B, NAA25, NADK, NBN, NCAPD2, NCK1, NCKAP1, NCOA2, NDC80, NDFIP1, NDFIP2, NDNF, NDUFS2, NDUFV1, NEDD1, NEDD4, NEK2, NEK6, NES, NFATC4, NFS1, NHERF1, NIN, NLRX1, NMD3, NMU, NOD1, NOL3, NOL9, NOM1, NOTCH2, NPEPPS, NPHP3, NPLOC4, NR1H2, NR1H3, NRAS, NRP1, NSMAF, NSUN3, NTSR1, NUCKS1, NUDT12, NUDT21, NUP107, NUP62, NUP85, NUP93, OAZ2, OPA1, OPA3, OPTN, ORC5, OSBPL8, OSGEPL1, OVOL1, OXR1, OXSR1, P2RY2, P4HA2, PABPC4, PACSIN3, PADI2, PAFAH1B1, PAICS, PALS1, PANK1, PANX2, PARD3, PARP1, PARP16, PASK, PAWR, PAXIP1, PBX3, PCCB, PCNA, PDCD10, PDE10A, PDE8B, PDGFC, PDIA3, PDK1, PDZK1, PELO, PER1, PERP, PEX11A, PEX19, PEX2, PEX7, PFKFB3, PFKL, PFN2, PGK1, PGM1, PGM2, PHIP, PHYH, PIGO, PIGS, PIGT, PIGU, PIGV, PIH1D1, PIK3CA, PIK3CB, PIK3R1, PIN1, PITX2, PJA2, PKD2, PKN1, PLA2G4A, PLAU, PLB1, PLCE1, PLD2, PLEKHA1, PLK1, PLOD2, PLSCR1, PLTP, PMEL, PML, PNP, PNPLA8, PNPT1, PODXL, POLA1, POLA2, POLB, POLD1, POLG, POLR1D, POLR2B, POLR2D, POLR2G, POLR3F, POLR3K, POR, PPARA, PPARD, PPARG, PPFIA3, PPID, PPM1A, PPM1B, PPOX, PPP1CB, PPP1CC, PPP1R13L, PPP1R3D, PPP2CB, PPP2R1B, PPP2R5A, PPP2R5C, PPP3CA, PPP3CB, PPP5C, PPT1, PRCP, PRDX1, PRDX3, PRKAR1A, PRKCA, PRKCE, PRKCH, PRKCI, PRKDC, PRMT2, PRMT5, PRPS1, PRTFDC1, PRX, PSAP, PSIP1, PSMB2, PSMC1, PSMC2, PSMC6, PSMD1, PSMD10, PSMD11, PSMD14, PSMD7, PSPH, PSRC1, PTEN, PTGES, PTGES3, PTGR1, PTGR2, PTGS1, PTK2, PTK2B, PTK6, PTPN1, PTPRJ, PUM2, PYGL, RAB11A, RAB11FIP5, RAB1A, RAB1B, RAB20, RAB21, RAB27A, RAB5C, RABGEF1, RAC1, RACGAP1, RAD1, RAD50, RAD51, RAD51B, RAD54L, RAE1, RAF1, RAN, RAP1A, RAP1B, RAP1GAP2, RARG, RB1, RBBP7, RBL1, RBM28, RBPJ, RBX1, RDX, REN, REST, RFC2, RFK, RGS3, RHEB, RHEBL1, RHOA, RHOT1, RIGI, RIPK1, RNASEH2A, RNF149, RNF2, RNF31, RNPEP, ROCK1, RORC, RPA1, RPA3, RPF1, RPS5, RPS6KA1, RPS6KA6, RRAGA, RRAGC, RRM1, RRM2, RRP7A, RTF1, RUNX2, RXRA, RYK, S100A14, SAMHD1, SAMM50, SAP30, SART3, SAT1, SCAP, SCARB1, SCLT1, SDCBP, SDHA, SDHB, SEC23A, SEC24A, SEC24B, SEH1L, SEL1L, SEMA3A, SEMA4B, SEMA6B, SERINC2, SERPINB5, SERPINB6, SERPINE1, SFXN1, SGCB, SGK2, SGPL1, SH3GLB1, SH3TC2, SHMT1, SHMT2, SIRT1, SIRT5, SIX4, SKIC8, SKP1, SKP2, SLC11A2, SLC12A4, SLC15A2, SLC16A3, SLC20A2, SLC25A13, SLC25A15, SLC25A17, SLC25A24, SLC26A9, SLC27A1, SLC28A3, SLC29A1, SLC29A4, SLC2A1, SLC30A1, SLC30A5, SLC30A6, SLC35A3, SLC35B2, SLC35E1, SLC39A1, SLC39A8, SLC6A20, SLC6A8, SLC7A1, SLC9A7, SLCO1B3, SLCO4A1, SMAD1, SMAD2, SMAD3, SMAD4, SMC1A, SMPD1, SMPD3, SMS, SMURF1, SMYD2, SNRPA1, SNX1, SNX16, SNX6, SOCS5, SOD1, SORD, SORL1, SORT1, SOS1, SOSTDC1, SPCS1, SPINT1, SPPL2A, SPRY1, SREBF1, SREBF2, SRI, SRPK2, SRR, SRSF9, SSX2IP, ST14, ST3GAL3, ST3GAL6, ST6GALNAC2, STARD13, STAT1, STAT5A, STAT5B, STEAP1, STIL, STK3, STRADB, STRN3, STT3B, STUB1, STX1A, SUCLA2, SUCLG2, SUN1, SUN2, SUPT16H, SUV39H1, SUZ12, SYK, SYNJ1, TAB1, TAB2, TADA3, TAF1A, TAF5, TANC1, TARDBP, TBC1D2B, TBCD, TBK1, TBL1XR1, TBPL1, TCEA1, TCF21, TCN1, TCP1, TDRD7, TEC, TECR, TERF1, TERF2IP, TFAP2A, TFIP11, TFRC, TGFB1I1, TGFBI, TGFBR1, TGFBR2, TGFBR3, TH, THBS1, TIMELESS, TK1, TKT, TMBIM1, TMBIM6, TMED10, TMEM106B, TMEM107, TMEM64, TMEM79, TMF1, TMOD3, TNFAIP3, TNFSF10, TNIP1, TNK2, TNKS, TNNI2, TNNT1, TNS3, TOB1, TOM1, TOMM7, TONSL, TOP2A, TP53BP1, TPI1, TPR, TRADD, TRAF1, TRAF2, TRAIP, TRIM14, TRIM16, TRIM28, TRIP13, TRIP6, TRMT1L, TRMT61B, TRUB1, TSC2, TSKU, TSPAN32, TTC21B, TUBA1B, TUBA1C, TUBGCP3, TUBGCP5, TWF2, TYK2, TYMS, TYRO3, TYSND1, UBE2B, UBE2D1, UBE2D2, UBE2L3, UBE2L6, UBE2S, UBE2V2, UBE3A, UBL4A, UBQLN1, UBQLN4, UBR3, UBR5, UCHL3, UCHL5, UCKL1, ULK1, UNC13D, UNG, UPF1, UPP1, UQCRC1, USP1, USP12, USP13, USP14, USP15, USP16, USP28, USP8, USP9X, UXS1, VAC14, VAMP2, VAMP4, VANGL2, VAPA, VAPB, VCL, VCP, VDAC1, VDAC2, VDAC3, VDR, VEGFA, VKORC1, VKORC1L1, VLDLR, VPS26A, VPS33B, VPS35, VPS4A, VPS4B, VRK3, VTI1A, WASF2, WASL, WBP11, WDFY1, WDR5, WDR62, WEE1, WHAMM, WIPI2, WRAP53, XAF1, XPO1, XRCC2, XRCC5, XRCC6, XRN1, XYLT2, YAP1, YES1, YKT6, YWHAH, YWHAQ, YWHAZ, ZDHHC13, ZDHHC20, ZNF639, ZNF675, ZNF830
